Paper: PMC4260724
Source: Rummagene, which extracts columns of genes from supplementary tables. Genes are given as human symbols even where the study used another organism, and not in the table's order.

Column: cddis2014464a.nxml--Gene_Name
Caption: master mix (Sigma Aldrich, Dorset, UK) and the primers are listed in supporting information **Table 1**  The sequences of oligonucleotides used for qRT-PCR analysisCDK1OCT4KLF4Lin28SOX2NANOGCDX2GATA4PAX6FGF5NESTINBRACHYURYAFPGAPDHRPL12ASDHA
Genes (12): FGF5, KLF4, AFP, POU5F1, SDHA, CDK1, NANOG, GATA4, CDX2, SOX2, PAX6, GAPDH
